Source: Rummagene, which extracts columns of genes from supplementary tables. Genes are given as human symbols even where the study used another organism, and not in the table's order.

Genes (12): MMP2 TGM2 HGF TNF TNFRSF21 IGFBP5 IGF1 AREG MMP11 MMP9 FAS FASLG
Column: fcell-08-593761.nxml--Genes
Caption: pathway (such as TNF alpha, Fas (CD95), FasL, Tnfrsf1a, Tnfrsf21 (DR6), and Tnfrsf 23) (**Table 1**)  SASP components identifiedin the regressing interdigitsSenescence-associated secretory phenotype (SASP; Lorda-Diez et al., 2015)IL8L1IL8L2AREGBHGFTGFβ2IGF1IGFBP5MMP2MMP9Adamts9FASTNFRSF21TNFRSF23Other SASP components upregulated in the interdigitTNFαMMP11tTGFASLG

Paper: PMC7644521
